Paper: PMC10571470 (part 1 of 2)
Source: Rummagene, which extracts columns of genes from supplementary tables. Genes are given as human symbols even where the study used another organism, and not in the table's order.

Column: 12943_2023_1876_MOESM4_ESM.xlsx-Table_S4-Unnamed_6
Caption: observed (Figure S8). CFD + fibroblasts showed high expression of chemokines (CCL11, CXCL12, and CXCL1**4**)  Additional file 4: Table S4. The top differentially expressed genes in each CAF subtype
Genes (40): ADM, ANGPTL4, APOD, BNIP3, C3, C7, CCL11, CENPF, CFD, COL10A1, COL11A1, COL1A1, COL1A2, COL3A1, CTHRC1, CXCL12, CXCL14, ENO1, FN1, HILPDA, IFI27, IGF1, IGFBP2, ITM2A, MGP, MMP1, MMP11, NDRG1, NUSAP1, PLAU, POSTN, PTTG1, SCG2, SLC2A1, STMN1, TMEM158, TOP2A, TUBA1B, VCAN, VEGFA

Column: 12943_2023_1876_MOESM3_ESM.xlsx-Sheet1-Unnamed_2
Caption: 1a; Table S1 and S2. After strict quality control and filtration, a total of 16**3**  Additional file 3: Table S3. Marker genes for each cell type
Genes (5): COL1A1, COL1A2, COL3A1, COL6A1, DCN

Column: 12943_2023_1876_MOESM3_ESM.xlsx-Sheet1-Unnamed_8
Caption: 1a; Table S1 and S2. After strict quality control and filtration, a total of 16**3**  Additional file 3: Table S3. Marker genes for each cell type
Genes (6): CX3CR1, FCGR3A, FGFBP2, GNLY, KLRF1, NKG7

Column: 12943_2023_1876_MOESM3_ESM.xlsx-Sheet1-Unnamed_11
Caption: 1a; Table S1 and S2. After strict quality control and filtration, a total of 16**3**  Additional file 3: Table S3. Marker genes for each cell type
Genes (5): FCN1, S100A12, S100A8, S100A9, VCAN

Column: 12943_2023_1876_MOESM3_ESM.xlsx-Sheet1-Unnamed_12
Caption: 1a; Table S1 and S2. After strict quality control and filtration, a total of 16**3**  Additional file 3: Table S3. Marker genes for each cell type
Genes (7): APOE, C1QA, C1QB, C1QC, CD163, MRC1, MSR1

Column: 12943_2023_1876_MOESM3_ESM.xlsx-Sheet1-Unnamed_14
Caption: 1a; Table S1 and S2. After strict quality control and filtration, a total of 16**3**  Additional file 3: Table S3. Marker genes for each cell type
Genes (5): CD1A, CD1C, CD1E, CLEC10A, FCER1A

Column: 12943_2023_1876_MOESM3_ESM.xlsx-Sheet2-Unnamed_5
Caption: 1a; Table S1 and S2. After strict quality control and filtration, a total of 16**3**  Additional file 3: Table S3. Marker genes for each cell type
Genes (5): C1QC, CD68, FCER1A, IDO1, S100A9

Column: 12943_2023_1876_MOESM3_ESM.xlsx-Sheet2-Unnamed_6
Caption: 1a; Table S1 and S2. After strict quality control and filtration, a total of 16**3**  Additional file 3: Table S3. Marker genes for each cell type
Genes (5): CD83, CLEC10A, IDO2, MSR1, S100A12

Column: 12943_2023_1876_MOESM5_ESM.xlsx-Sheet1-Table_S5_Gene_signatures_for_various_CAF_functions
Caption: consistent with the previously reported matrix CAFs (mCAFs) in cervical squamous cell carcinoma (CESC) [1**5**]  Additional file 5: Table S5. Gene signatures for various CAF functions
Genes (96): ACOD1, BANF1, CACTIN, CD14, CGAS, CHUK, CYLD, DDX3X, DHX33, DHX36, DHX58, DHX9, DTX4, FLOT1, G3BP1, GAPDH, GBP7, GPATCH3, HAVCR2, HMGB2, HSP90AA1, HSPD1, IFIH1, IFT54, IL10, ILRUN, IRAK1, IRF1, IRF3, IRF5, IRF7, IRF8, ISG15, ITCH, LILRA4, LILRB1, MAVS, MMP12, MYD88, NLRC3, NLRX1, NMI, NPLOC4, OAS1, OAS2, OAS3, OTUD5, PLCG2, POLA1, POLR3A, POLR3B, POLR3C, POLR3D, POLR3F, POLR3G, PPM1B, PQBP1, PTPN11, PTPN22, PTPRS, PYCARD, REL, RELB, RIGI, RIOK3, RIPK2, RNF125, RNF135, RNF216, RNF26, SETD2, SIRPA, STAT1, STING1, SYK, TBK1, TICAM1, TIRAP, TLR2, TLR3, TLR4, TLR7, TLR8, TLR9, TOMM70, TRAF3, TRAIP, TREX1, TRIM15, TRIM21, TRIM38, TRIM56, UFD1, YY1, ZBTB20, ZCCHC3

Column: 12943_2023_1876_MOESM5_ESM.xlsx-Sheet1-Unnamed_1
Caption: consistent with the previously reported matrix CAFs (mCAFs) in cervical squamous cell carcinoma (CESC) [1**5**]  Additional file 5: Table S5. Gene signatures for various CAF functions
Genes (339): ABAT, ACE2, ACTA1, ACTA2, ACTN2, ACTN3, ADA, ADORA1, ADORA2B, ADRA1A, ADRA1B, ADRA2A, ADRA2B, ADRA2C, ADRB2, AGT, AKAP9, ALDOA, ANK2, ANKRD2, ANXA6, APBB1, APBB2, ARG2, ARHGAP42, ARHGEF11, ASB3, ASPH, ATP1A1, ATP1A2, ATP1B1, ATP2A1, ATP2A2, ATP2B1, ATP2B4, ATP8A2, BDKRB2, BIN1, BMP10, C12orf57, CACNA1C, CACNA1D, CACNA1G, CACNA1H, CACNA1S, CACNA2D1, CACNB2, CALCA, CALCRL, CALD1, CALM1, CALM2, CALM3, CAMK2D, CASQ1, CASQ2, CAV1, CAV3, CCDC78, CCN2, CD38, CERT1, CHGA, CHRM2, CHRM3, CHRNA1, CHRNA3, CHRNB1, CHRNB2, CHRNB4, CHRND, CHRNE, CHRNG, CKMT2, CLCN1, CLIC2, CNN1, COMP, CRYAB, CSRP3, CTNNA3, CTTN, CXCR4, DAPK3, DCANP1, DES, DLG1, DMD, DMPK, DOCK4, DOCK5, DRD1, DRD2, DSC2, DSG2, DSP, DTNA, EDN1, EDN2, EDN3, EDNRA, EDNRB, EHD3, EMD, ENO1, F2R, FGF12, FGF13, FKBP1B, FLNA, FXYD1, GAA, GALR2, GAMT, GATA4, GDNF, GHRL, GHSR, GJA1, GJA5, GJC1, GLRA1, GNAO1, GPD1L, GPER1, GRIP2, GRK2, GSN, GSTM2, GSTO1, GUCY1A1, HCN4, HOMER1, HRC, HSBP1, HTR1D, HTR2A, HTR2B, HTR7, ITGA2, JSRP1, JUP, KBTBD13, KCNA1, KCNA5, KCNB2, KCND3, KCNE1, KCNE2, KCNE3, KCNE4, KCNE5, KCNH2, KCNIP2, KCNJ12, KCNJ2, KCNJ3, KCNJ5, KCNJ8, KCNMA1, KCNN2, KCNQ1, KIT, KLHL41, LMOD1, LMOD2, LMOD3, LOC102723475, LTB4R, MAP2K3, MAP2K6, MKKS, MTOR, MYBPC1, MYBPC2, MYBPC3, MYBPH, MYH1, MYH11, MYH13, MYH14, MYH2, MYH3, MYH4, MYH6, MYH7, MYH8, MYL1, MYL11, MYL2, MYL3, MYL4, MYL5, MYL6, MYL6B, MYL9, MYLK, MYLK2, MYOCD, MYOF, MYOM1, MYOM2, MYOM3, MYOT, NEDD4L, NEUROG1, NKX2-5, NMU, NMUR1, NMUR2, NOS1, NOS1AP, NPNT, NPPA, NR4A1, NUP155, ORMDL3, OXT, OXTR, P2RX1, P2RX2, P2RX3, P2RX4, P2RX6, PABPN1, PDE4B, PDE4D, PDE5A, PGAM2, PIK3C2A, PIK3CA, PIK3CG, PKP2, PLA2G6, PLCE1, PLN, PPP1R12B, PPP1R13L, PRKACA, PRKG1, PROK2, PTAFR, PTGER3, PTGS2, PVALEF, RANGRF, RAP1GDS1, RCSD1, RGS2, RHOA, RNF207, ROCK1, ROCK2, RPS6KB1, RYR1, RYR2, SCN10A, SCN1A, SCN1B, SCN2B, SCN3B, SCN4A, SCN4B, SCN5A, SCN7A, SCNN1B, SETD3, SGCA, SGCD, SLC6A8, SLC8A1, SLC8A3, SLC9A1, SLMAP, SMAD5, SMAD7, SMPX, SMTN, SNTA1, SNTB1, SOD1, SPHK1, SPX, SRF, SRI, SSPN, SSTR2, STAC, STAC2, STAC3, STC1, STRIT1, SULF1, SULF2, SUMO1, SYNM, TACR1, TACR2, TACR3, TAFAZZIN, TBX2, TBX20, TBX3, TBXA2R, TCAP, TIFAB, TMEM38A, TMEM38B, TMOD1, TMOD2, TMOD3, TMOD4, TNF, TNNC1, TNNC2, TNNI1, TNNI2, TNNI3, TNNI3K, TNNT1, TNNT2, TNNT3, TPCN2, TPM1, TPM2, TPM3, TPM4, TRDN, TRIM63, TRPM4, TRPV1, TRPV4, TTN, UCN, UTRN, UTS2, VEGFB, ZC3H12A, ZDHHC21

Column: 12943_2023_1876_MOESM5_ESM.xlsx-Sheet1-Unnamed_2
Caption: consistent with the previously reported matrix CAFs (mCAFs) in cervical squamous cell carcinoma (CESC) [1**5**]  Additional file 5: Table S5. Gene signatures for various CAF functions
Genes (1721): AAAS, AATF, ABCB1, ABL1, ABRAXAS1, ABRAXAS2, ACTB, ACTL6A, ACTR2, ACTR3, ACTR5, ACTR8, ACVR1, ACVR1B, ADAM17, ADAMTS1, ADARB1, ADCYAP1, AFAP1L2, AGO4, AHCTF1, AHR, AICDA, AIF1, AJUBA, AKAP8, AKAP8L, AKT1, AKT2, ALKBH4, ALMS1, ALOX15B, AMBRA1, ANAPC1, ANAPC10, ANAPC11, ANAPC13, ANAPC15, ANAPC16, ANAPC2, ANAPC4, ANAPC5, ANAPC7, ANGEL2, ANK3, ANKFN1, ANKK1, ANKLE2, ANKRD17, ANKRD31, ANKRD53, ANLN, ANXA1, ANXA11, APBB1, APBB2, APC, APEX1, APEX2, APP, APPL1, APPL2, ARAP1, ARF1, ARF6, ARHGEF10, ARHGEF2, ARL2, ARL3, ARL8A, ARL8B, ARPP19, ASAH2, ASCL1, ASNS, ASPM, ASZ1, ATAD5, ATF2, ATF5, ATM, ATP2B4, ATR, ATRIP, ATRX, AUNIP, AURKA, AURKAIP1, AURKB, AURKC, AVEN, AVPI1, AXIN2, AZI2, BABAM1, BABAM2, BACH1, BAG6, BAK1, BANF1, BANP, BAP1, BARD1, BAX, BAZ1B, BBS4, BCAT1, BCCIP, BCL2, BCL2L1, BCL2L11, BCL6, BCR, BECN1, BEX2, BID, BIN1, BIN3, BIRC2, BIRC3, BIRC5, BIRC6, BIRC7, BLCAP, BLM, BMAL1, BMP2, BMP4, BMP7, BOD1, BOD1L2, BOLL, BOP1, BORA, BRCA1, BRCA2, BRCC3, BRD4, BRD7, BRD8, BRDT, BRINP1, BRINP2, BRINP3, BRIP1, BRME1, BRSK1, BRSK2, BTBD18, BTC, BTG1, BTG2, BTG3, BTG4, BTN2A2, BTRC, BUB1, BUB1B, BUB3, C10orf90, C14orf39, C1orf146, C2CD3, C6orf89, CABLES1, CABLES2, CACUL1, CALM1, CALM2, CALM3, CALR, CAMK1, CAMK2A, CAPN3, CASP2, CASP3, CASP8AP2, CATSPERZ, CAV2, CCAR1, CCAR2, CCDC124, CCDC57, CCDC61, CCDC69, CCDC8, CCL2, CCN2, CCNA1, CCNA2, CCNB1, CCNB1IP1, CCNB2, CCNB3, CCNC, CCND1, CCND2, CCND3, CCNDBP1, CCNE1, CCNE2, CCNF, CCNG1, CCNG2, CCNH, CCNI, CCNI2, CCNJ, CCNJL, CCNK, CCNL1, CCNO, CCNP, CCNQ, CCNT1, CCNT2, CCNY, CCNYL1, CCP110, CCPG1, CCSAP, CD28, CD2AP, CDC123, CDC14A, CDC14B, CDC14C, CDC16, CDC20, CDC23, CDC25A, CDC25B, CDC25C, CDC26, CDC27, CDC34, CDC37, CDC42, CDC45, CDC5L, CDC6, CDC7, CDC73, CDCA2, CDCA3, CDCA5, CDCA8, CDK1, CDK10, CDK11A, CDK11B, CDK12, CDK13, CDK14, CDK15, CDK16, CDK17, CDK18, CDK19, CDK2, CDK20, CDK2AP1, CDK2AP2, CDK3, CDK4, CDK5, CDK5R1, CDK5R2, CDK5RAP1, CDK5RAP2, CDK5RAP3, CDK6, CDK7, CDK8, CDK9, CDKL1, CDKL2, CDKL3, CDKL4, CDKL5, CDKN1A, CDKN1B, CDKN1C, CDKN2A, CDKN2B, CDKN2C, CDKN2D, CDKN3, CDT1, CEBPA, CECR2, CENATAC, CENPA, CENPC, CENPE, CENPF, CENPH, CENPK, CENPQ, CENPS, CENPT, CENPV, CENPW, CENPX, CEP120, CEP126, CEP131, CEP135, CEP152, CEP164, CEP192, CEP250, CEP295, CEP295NL, CEP44, CEP55, CEP63, CEP68, CEP72, CEP76, CEP85, CEP97, CETN1, CETN2, CETN3, CFL1, CGREF1, CGRRF1, CHAF1A, CHAF1B, CHAMP1, CHD3, CHEK1, CHEK2, CHFR, CHMP1A, CHMP1B, CHMP2A, CHMP2B, CHMP3, CHMP4A, CHMP4B, CHMP4C, CHMP5, CHMP6, CHMP7, CHORDC1, CHTF18, CHTF8, CIB1, CINP, CIT, CITED2, CKAP2, CKAP5, CKS1B, CKS2, CLASP1, CLASP2, CLIC1, CLIP1, CLOCK, CLSPN, CLTA, CLTC, CLTCL1, CNPPD1, CNTD1, CNTLN, CNTRL, CNTROB, COPS5, CORT, CPAP, CPSF3, CRADD, CREBL2, CRLF3, CRNN, CROCC, CRY1, CSNK1A1, CSNK1D, CSNK2A1, CSNK2A2, CSPP1, CTBP1, CTC1, CTCF, CTCFL, CTDNEP1, CTDP1, CTDSP1, CTDSP2, CTDSPL, CTNNB1, CUL1, CUL2, CUL3, CUL4A, CUL4B, CUL5, CUL7, CUL9, CUZD1, CXCR5, CYLD, CYP1A1, CYP26B1, CYP27B1, DAB2IP, DACH1, DACT1, DAPK3, DBF4, DBF4B, DCDC1, DCLRE1A, DCTN1, DCTN2, DCTN3, DCTN6, DCUN1D3, DDB1, DDIAS, DDIT3, DDRGK1, DDX11, DDX39B, DDX3X, DDX4, DEUP1, DHCR24, DIRAS3, DIS3L2, DLG1, DLGAP5, DMAP1, DMC1, DMRT1, DMRTC2, DMTF1, DNA2, DNM2, DNMT3A, DNMT3L, DONSON, DOT1L, DR1, DRD2, DRD3, DRG1, DSCC1, DSN1, DTL, DUSP1, DUSP3, DUX4, DYNC1H1, DYNC1LI1, DYNLT1, DYNLT3, DYRK3, E2F1, E2F2, E2F3, E2F4, E2F5, E2F6, E2F7, E2F8, E4F1, ECD, ECRG4, ECT2, EDN1, EDN3, EDNRA, EFHC1, EFHC2, EGF, EGFR, EHMT2, EID1, EIF2AK4, EIF4E, EIF4EBP1, EIF4G1, EIF4G2, EME1, EME2, EML1, EML3, EML4, ENSA, ENTR1, EP300, EP400, EPB41, EPB41L2, EPC1, EPC2, EPGN, EPS8, ERCC1, ERCC2, ERCC3, ERCC4, ERCC6, ERCC6L, EREG, ERH, ESCO1, ESCO2, ESPL1, ESRRB, ESX1, ETAA1, EVI2B, EVI5, EXD1, EXO1, EZH2, EZR, FAM107A, FAM32A, FAM9A, FAM9B, FAM9C, FANCA, FANCD2, FANCI, FANCM, FAP, FASTKD4, FBXL12, FBXL15, FBXL17, FBXL22, FBXL3, FBXL6, FBXL7, FBXL8, FBXO31, FBXO4, FBXO43, FBXO5, FBXO6, FBXO7, FBXW11, FBXW5, FBXW7, FEM1B, FEN1, FES, FGF10, FGF2, FGF8, FGFR2, FHL1, FIGN, FIGNL1, FKBP6, FLCN, FLNA, FMN2, FOSL1, FOXA1, FOXC1, FOXE3, FOXG1, FOXJ2, FOXJ3, FOXM1, FOXN3, FOXO4, FSD1, FYRD1, FZD3, FZD9, FZR1, GADD45A, GADD45B, GADD45G, GADD45GIP1, GAK, GAS1, GAS2, GATA3, GATA6, GBF1, GEM, GEN1, GFI1, GFI1B, GIGYF2, GINS1, GINS3, GIPC1, GIT1, GJA1, GJC2, GLI1, GML, GMNC, GMNN, GNAI1, GNAI2, GNAI3, GOLGA2, GOLGA6A, GOLGA6B, GOLGA6C, GOLGA6D, GOLGA8A, GOLGA8B, GOLGA8G, GOLGA8H, GOLGA8J, GOLGA8K, GOLGA8M, GOLGA8N, GOLGA8O, GOLGA8Q, GOLGA8R, GOLGA8S, GOLGA8T, GPER1, GPNMB, GPR132, GPR15LG, GPR3, GPSM2, GRK5, GSPT1, GSPT2, GTF2H1, GTPBP4, GTSE1, H1-8, H2AX, HACE1, HASPIN, HAUS1, HAUS2, HAUS3, HAUS4, HAUS5, HAUS6, HAUS7, HAUS8, HBP1, HCFC1, HDAC3, HDAC8, HECA, HECW2, HELLS, HEPACAM, HEPACAM2, HERC5, HES1, HEXIM1, HEXIM2, HFM1, HGF, HHEX, HINFP, HIPK2, HJURP, HLA-G, HMCN1, HMG20B, HMGA2, HNRNPU, HORMAD1, HORMAD2, HOXA13, HPGD, HRAS, HSF1, HSF2BP, HSP90AB1, HSPA1A, HSPA1B, HSPA2, HSPA8, HTRA2, HTT, HUS1, HUS1B, HYAL1, ID2, ID3, ID4, IFFO1, IFNW1, IGF1, IGF1R, IGF2, IHO1, IK, IKZF1, IL10, IL1A, IL1B, INCA1, INCENP, ING1, ING2, ING3, ING4, ING5, INHA, INHBA, INIP, INO80, INO80B, INO80C, INO80D, INO80E, INS, INSC, INSM1, INSM2, INSR, INTS13, INTS3, INTS7, IPO5, IPO7, IQGAP1, IQGAP3, IRF1, IST1, ITGB1, ITGB3BP, JADE1, JADE2, JADE3, JTB, JUN, JUNB, JUND, KANK2, KASH5, KAT14, KAT2A, KAT2B, KAT5, KAT7, KATNA1, KATNB1, KCNA5, KCNH5, KCTD11, KDM8, KHDRBS1, KIAA0753, KIAA1614, KIF11, KIF13A, KIF14, KIF15, KIF18A, KIF18B, KIF20A, KIF20B, KIF22, KIF23, KIF25, KIF2A, KIF2B, KIF2C, KIF3A, KIF3B, KIF4A, KIF4B, KIFC1, KIFC2, KIZ, KLF11, KLF4, KLHDC3, KLHDC8B, KLHL13, KLHL18, KLHL21, KLHL22, KLHL42, KLHL9, KLK10, KLLN, KMT2E, KMT5A, KNL1, KNSTRN, KNTC1, KPNB1, KRT18, L3MBTL1, LATS1, LATS2, LCMT1, LEP, LFNG, LGMN, LIF, LIG1, LIG3, LIG4, LILRB1, LIMK2, LIN54, LIN9, LLGL1, LLGL2, LMLN, LMNA, LPIN1, LRP5, LRP6, LRRCC1, LSM10, LSM11, LSM14A, LZTS1, LZTS2, M1AP, MACROH2A1, MAD1L1, MAD2L1, MAD2L1BP, MAD2L2, MADD, MAEA, MAEL, MAGEA4, MAJIN, MAP10, MAP2K6, MAP3K11, MAP3K20, MAP3K8, MAP4, MAP9, MAPK1, MAPK12, MAPK13, MAPK14, MAPK15, MAPK3, MAPK4, MAPK6, MAPK7, MAPRE1, MAPRE2, MAPRE3, MARF1, MARK4, MARVELD1, MASTL, MAU2, MBIP, MBLAC1, MBTD1, MCIDAS, MCM2, MCM3, MCM4, MCM5, MCM6, MCM7, MCM8, MCMBP, MCMDC2, MCPH1, MCRS1, MCTS1, MDC1, MDM2, MDM4, MEAF6, MECOM, MECP2, MED1, MEI1, MEI4, MEIKIN, MEIOB, MEIOC, MEIOSIN, MEIS2, MELK, MEN1, MEPCE, METTL13, METTL3, MICAL3, MIIP, MIS12, MIS18A, MIS18BP1, MISP, MITD1, MKI67, MLF1, MLH1, MLH3, MN1, MNAT1, MND1, MNS1, MNT, MOK, MORF4L1, MORF4L2, MOS, MOV10L1, MPLKIP, MRE11, MRGBP, MRGPRX2, MRNIP, MRPL41, MS4A3, MSH2, MSH4, MSH5, MSH6, MSX1, MSX2, MTA3, MTBP, MUC1, MUS81, MX2, MYB, MYBBP1A, MYBL1, MYBL2, MYC, MYH10, MYH9, MYO16, MYO19, MYOCD, MYOG, MZT1, NAA10, NAA50, NABP1, NABP2, NACC2, NAE1, NANOGP8, NANOS2, NANOS3, NASP, NAT10, NBN, NCAPD2, NCAPD3, NCAPG, NCAPG2, NCAPH, NCAPH2, NCOR1, NDC1, NDC80, NDE1, NDEL1, NEDD1, NEDD9, NEK1, NEK10, NEK11, NEK2, NEK3, NEK4, NEK6, NEK7, NEK9, NES, NEUROG1, NF2, NFRKB, NHERF1, NIN, NIPBL, NKX3-1, NLE1, NLRP2B, NLRP5, NME6, NOLC1, NOP53, NOX5, NPAT, NPM1, NPM2, NPPC, NPR2, NR2E1, NR2F2, NR3C1, NR4A1, NRDE2, NSFL1C, NSL1, NSMCE2, NSUN2, NTMT1, NUBP1, NUDC, NUDT15, NUDT16, NUDT6, NUF2, NUGGC, NUMA1, NUP214, NUP37, NUP43, NUP62, NUP88, NUPR1, NUPR2, NUSAP1, OBSL1, ODF2, OFD1, OIP5, OOEP, OPN1LW, OPN1MW, OPN1MW2, OR1A2, OR2A4, ORC1, OSGIN2, OVOL1, P3H4, PABIR1, PAF1, PAFAH1B1, PAGR1, PAK4, PARD3, PARD3B, PARD6A, PARD6B, PARD6G, PARP3, PAX6, PAXIP1, PBK, PBRM1, PBX1, PCID2, PCLAF, PCM1, PCNA, PCNP, PCNT, PDCD2L, PDCD4, PDCD6IP, PDE3A, PDGFB, PDGFRB, PDIK1L, PDS5A, PDS5B, PDXP, PELO, PER2, PES1, PHACTR4, PHB2, PHF13, PHF8, PHGDH, PHIP, PHOX2B, PIBF1, PIDD1, PIK3C3, PIK3R4, PIM1, PIM2, PIM3, PIMREG, PIN1, PINX1, PIWIL1, PIWIL2, PIWIL3, PIWIL4, PKD1, PKD2, PKHD1, PKIA, PKMYT1, PKN2, PKP4, PLAGL1, PLCB1, PLCG2, PLD6, PLEC, PLK1, PLK2, PLK3, PLK4, PLK5, PLRG1, PLSCR1, PMF1, PML, PNPT1, POC1B, POC5, POGZ, POLA1, POLDIP2, POLE, POU4F1, PPM1A, PPM1D, PPM1G, PPME1, PPP1CA, PPP1CB, PPP1CC, PPP1R10, PPP1R12A, PPP1R13B, PPP1R15A, PPP1R1C, PPP1R35, PPP1R9B, PPP2CA, PPP2R1A, PPP2R2D, PPP2R3B, PPP2R5B, PPP3CA, PPP5C, PPP6C, PRAP1, PRC1, PRCC, PRDM11, PRDM5, PRDM7, PRDM9, PRKACA, PRKCA, PRKCB, PRKCD, PRKCE, PRKDC, PRMT2, PRMT5, PRNP, PROX1, PRPF19, PRPF40A, PRR11, PRR5, PSMA8, PSMC3IP, PSMD10, PSMD13, PSME1, PSME2, PSME3, PSMG2, PSRC1, PTCH1, PTEN, PTGS2, PTK6, PTP4A1, PTPA, PTPN11, PTPN3, PTPN6, PTPRC, PTPRK, PTTG1, PTTG2, PUM1, PYHIN1, RAB11A, RAB11FIP3, RAB11FIP4, RAB35, RAB6C, RABGAP1, RACGAP1, RACK1, RAD1, RAD17, RAD21, RAD21L1, RAD23A, RAD50, RAD51, RAD51AP1, RAD51B, RAD51C, RAD51D, RAD54B, RAD54L, RAD9A, RAD9B, RAE1, RALA, RALB, RAN, RANBP1, RARA, RASA1, RASSF1, RASSF2, RASSF4, RB1, RB1CC1, RBBP4, RBBP8, RBL1, RBL2, RBM14, RBM38, RBM7, RCBTB1, RCC1, RCC2, RDX, REC114, REC8, RECQL5, REEP3, REEP4, RFPL1, RFWD3, RGCC, RGS14, RGS2, RHEB, RHNO1, RHOA, RHOB, RHOC, RHOU, RIDA, RIF1, RINT1, RIOK2, RMDN1, RMI1, RMI2, RNASEH2B, RNF112, RNF167, RNF2, RNF20, RNF212, RNF212B, RNF4, RNF40, RNF8, ROCK1, ROCK2, ROPN1B, RPA1, RPA2, RPA3, RPA4, RPL23, RPL24, RPL26, RPRD1B, RPRM, RPS15A, RPS27L, RPS3, RPS6, RPS6KA1, RPS6KA2, RPS6KA3, RPS6KB1, RPTOR, RRM1, RRM2, RRM2B, RRP8, RRS1, RSPH1, RTEL1, RTF2, RTKN, RTTN, RUNX3, RUVBL1, RUVBL2, RXFP3, SAC3D1, SACK1D, SAPCD2, SASS6, SAXO6, SBDS, SCAND3, SCRIB, SDCBP, SDCCAG8, SDE2, SEH1L, SENP2, SENP5, SENP6, SEPTIN1, SEPTIN10, SEPTIN11, SEPTIN12, SEPTIN14, SEPTIN2, SEPTIN3, SEPTIN4, SEPTIN5, SEPTIN6, SEPTIN7, SEPTIN8, SEPTIN9, SERTAD1, SETD2, SETDB2, SETMAR, SFN, SFPQ, SFRP1, SGF29, SGO1, SGO2, SGSM3, SH3GLB1, SHCBP1L, SHOC1, SIAH1, SIAH2, SIK1, SIN3A, SIPA1, SIRT1, SIRT2, SIRT7, SIX3, SKA1, SKA2, SKA3, SKIL, SKP2, SLC16A1, SLC25A31, SLC26A8, SLC2A8, SLC39A5, SLC6A4, SLF1, SLF2, SLFN11, SLX4, SMARCA5, SMARCAD1, SMARCB1, SMC1A, SMC1B, SMC2, SMC3, SMC4, SMC5, SMIM22, SMOC2, SMPD3, SND1, SNX18, SNX33, SNX9, SON, SOX15, SOX2, SOX9, SPAG5, SPAG8, SPAST, SPATA22, SPC24, SPC25, SPDL1, SPDYA, SPDYC, SPECC1L, SPHK1, SPICE1, SPIN1, SPIN2A, SPIN2B, SPIRE1, SPIRE2, SPO11, SPOUT1, SPRY1, SPRY2, SPTBN1, SRA1, SRC, SRPK2, SRSF2, SRSF5, SSTR5, SSX2IP, STAG1, STAG2, STAG3, STAMBP, STARD9, STAT3, STAT5B, STEAP3, STIL, STK10, STK11, STK33, STK35, STMN1, STOX1, STRA8, STRADA, STRADB, STXBP4, SUGT1, SUN1, SUN2, SUSD2, SUV39H1, SUV39H2, SVIL, SYCE1, SYCE1L, SYCE2, SYCE3, SYCP1, SYCP2, SYCP2L, SYCP3, SYF2, TACC1, TACC2, TACC3, TADA2A, TADA3, TAF1, TAF10, TAF1L, TAF2, TAF6, TAL1, TAOK1, TAOK2, TAOK3, TARDBP, TAS1R2, TAS2R13, TBCD, TBCE, TBX2, TBX3, TCIM, TDRD1, TDRD12, TDRD9, TDRKH, TENT4A, TENT4B, TENT5B, TERB1, TERB2, TERF1, TERF2, TERT, TET2, TEX11, TEX12, TEX14, TEX15, TEX19, TFAP4, TFDP1, TFDP2, TFDP3, TFPT, TGFA, TGFB1, TGFB2, TGFBR1, TGM1, THAP1, THAP5, THOC1, THOC5, TICRR, TIMELESS, TIPIN, TIPRL, TLE6, TLK1, TLK2, TM4SF5, TMEM14B, TMEM250, TMEM67, TMEM8B, TMOD3, TMPRSS11A, TNF, TNFAIP3, TNKS, TOGARAM1, TOGARAM2, TOM1L1, TOM1L2, TOP2A, TOP2B, TOP3A, TOP6BL, TOPAZ1, TOPBP1, TP53, TP53BP1, TP53BP2, TP53I13, TP53INP1, TP73, TPD52L1, TPPP, TPR, TPRA1, TPX2, TRAPPC12, TREX1, TRIAP1, TRIM21, TRIM32, TRIM35, TRIM36, TRIM37, TRIM39, TRIM71, TRIM75, TRIOBP, TRIP13, TRNP1, TRRAP, TSC1, TSC2, TSG101, TSPYL2, TTBK1, TTC19, TTC28, TTK, TTL, TTLL12, TTN, TTYH1, TUBA1A, TUBA1B, TUBA1C, TUBA3C, TUBA3D, TUBA3E, TUBA4A, TUBA4B, TUBA8, TUBAL3, TUBB, TUBB1, TUBB2A, TUBB2B, TUBB3, TUBB4A, TUBB4B, TUBB6, TUBB8, TUBB8B, TUBD1, TUBE1, TUBG1, TUBG2, TUBGCP2, TUBGCP3, TUBGCP4, TUBGCP5, TUBGCP6, TUSC2, TXLNG, TXNIP, TXNL4A, TXNL4B, UBA3, UBB, UBD, UBE2B, UBE2C, UBE2E2, UBE2I, UBE2L3, UBE2S, UBR2, UBXN2B, UCHL5, UHMK1, UHRF1, UHRF2, UIMC1, UNC119, UPF1, URGCP, USH1C, USP16, USP17L2, USP19, USP2, USP22, USP26, USP28, USP29, USP3, USP33, USP37, USP39, USP44, USP47, USP51, USP8, USP9X, UTP14C, UVRAG, UXT, VASH1, VCP, VCPIP1, VPS4A, VPS4B, VPS72, VRK1, WAC, WAPL, WASHC5, WASL, WBP2NL, WDHD1, WDR12, WDR5, WDR6, WDR62, WDR76, WEE1, WEE2, WIZ, WNT10B, WNT4, WNT5A, WRAP73, WRN, WTAP, XIAP, XPC, XPO1, XRCC2, XRCC3, YEATS2, YEATS4, YTHDC2, YTHDF2, YWHAE, YY1, YY1AP1, ZBED3, ZBED6, ZBTB17, ZBTB49, ZC3HC1, ZCWPW1, ZFHX3, ZFP36L1, ZFP36L2, ZFP42, ZFYVE19, ZFYVE26, ZMPSTE24, ZMYND11, ZNF16, ZNF207, ZNF268, ZNF318, ZNF324, ZNF503, ZNF655, ZNF703, ZNF830, ZNRD2, ZPR1, ZSCAN21, ZW10, ZWILCH, ZWINT, ZZZ3
